Paper: PMC4127343
Source: Rummagene, which extracts columns of genes from supplementary tables. Genes are given as human symbols even where the study used another organism, and not in the table's order.

Column: v1.xml-Table_1-Unnamed_3
Genes (10): ABCC11, ADH4, ADH5, ADH6, ATXN2, CCDC69, GABRB3, HTR2A, LONP2, SIAH1

Column: v1.xml-Table_1-Unnamed_8
Genes (6): ADH4, ALDH2, CREB1, DRD2, GABRB3, HTR2A

Column: v1.xml-Table_2-Unnamed_3
Genes (5): ADH4, ADH5, CCDC69, HTR2A, MAML3

Column: v1.xml-Table_2-Unnamed_8
Genes (5): ADH4, ALDH2, CREB1, GRIN2A, HTR2A
